Source: Rummagene, which extracts columns of genes from supplementary tables. Genes are given as human symbols even where the study used another organism, and not in the table's order.

Genes (1953): KRT5, FXR2, MPP3, XRCC6, HOMER3, RTF1, SEC24D, PEX5, TGM3, USP8, SPATS2, ETF1, NUP58, VPS4A, VAV3, CHMP5, PCYT1A, DNAJC7, CCT3, BRSK2, PPFIBP2, APOM, PIN1, NUP50, KIDINS220, CAMKV, GTF3C2, SHOX2, RAPH1, ANK3, RHOBTB3, LACC1, KPNA2, LRP1, KIAA1191, NFX1, WDR7, TRIM29, NRBP1, COG1, EGLN1, TALDO1, CYLD, TCERG1, CAMSAP3, RUNX1T1, HELZ, HSPD1, CRMP1, GTF2A1, PLG, MTCH2, DLG5, DHX36, DIDO1, XIAP, TMEM87A, HPCAL1, GPATCH8, CDC40, MRPS7, PCF11, MYBBP1A, ATP1B1, COPB2, DMKN, HK2, TOLLIP, SNU13, WASL, APP, ARMC1, ATPAF1, APOB, SLC27A4, KRT33B, SEC24C, PFN1, TRIM32, TPM3, SRPK1, SYT5, KIF5C, DDX20, ARHGAP12, ZNF146, LARP4, GSTP1, IDE, NSG2, RPP14, RPS19BP1, LYST, TP53RK, MPP2, SRP19, KIF13B, S100A10, PGM3, CYFIP2, HSPA13, PCM1, TUBA1C, PLXNA1, TXNDC17, THUMPD1, GIPC1, RPS4X, CPD, HSD17B4, SLAIN2, RBM5, MAP3K7, C1QTNF4, SERPINB3, MECP2, HOOK1, SBK1, MEX3D, TENT4B, CUL3, VCL, MMS19, TSC2, HNRNPH1, ATP5F1B, NAPB, TUBB2B, HSPG2, MSANTD2, RANGAP1, BCR, CLIP2, ZNF358, NEFH, ZSWIM8, OTUD7B, MAPT, HSPA14, PCDHGB6, ABCF2, MAN2A2, HERC1, ATP5F1C, CTNND2, NLGN3, IMMT, NFYB, CLINT1, MAP7, PSMA4, GPKOW, ORC2, DYNLL2, CACNA2D1, EBF1, ARL4C, NSMCE1, DEPDC5, STK24, FAM241B, NIBAN2, EIF4ENIF1, RPS18, MED13, SNAP29, TNIK, SBSN, SEMA6D, DMBT1, NRIP3, GATAD1, TSLIG3A, AGTPBP1, ATG2A, GNAO1, RPS10, REEP5, DDB1, TBC1D17, NUCB1, GCN1, SUB1, GPHN, OAT, SIK2, ARHGEF7, LPCAT1, GOSR2, CPNE4, PFN2, HSD17B12, SEC24A, CRIP2, STX8, AACS, RNF10, ARL5B, UBE2Q1, API5, KPNA3, POR, CSNK1A1, DDX49, COG8, RPL38, ZSWIM6, EPN1, MYO18A, RAB11FIP5, AP1S2, HELLS, INTS4, SS18L1, VPS37A, POU6F2, LAS1L, SHANK2, NAA30, MAP1S, NAP1L5, PLPBP, COL1A2, MTMR1, MAP2, DYNC1I2, SH3BP4, NOVA1, WWP2, OTUD7A, PPP5C, PPP2R5E, NEO1, ACSL1, VPS53, MYH14, HUS1, NFRKB, NLRP9, DYNC1I1, TXN, PDXDC1, HOMER2, CHUK, KRT78, RPL13, EXOC4, TSLIG3B, ANAPC16, GPBP1, EXOC6B, GTF2H4, KIF2A, MARK2, ABLIM1, UBE2N, ADCYAP1, TSC22D2, ZFP91, GNAI2, CPE, BCAS3, DECR1, CTSD, EEF1G, SGSM2, PGAM1, NAGK, GLCCI1, USP31, LGALS7, RPL37A, TBC1D15, PSMB2, TPR, ELOB, ERC1, PDXP, DNAJC10, NAA16, GOLT1B, NCOR1, ECHS1, TUFM, CORO2A, SH2B2, CASP14, DUSP12, DDAH2, CCT6B, MVP, TRMT10C, KPNA6, ERP44, LSM14B, TTC13, RAB8B, PDPK1, EEF2, POLR2J, CNTN2, DDX21, RPS11, BCL10, MATCAP1, ATP1A3, CCNT2, MED13L, USP9X, VWA5A, PSPC1, GNL1, TLN2, OBSL1, TUFT1, PLCL2, DLAT, GABARAPL2, SORBS2, MYCBP2, MTAP, PRRT2, NCAM1, BAG4, SRPX, SCG2, ZC3H7B, LRCH1, RHOB, ZNF622, NAA35, C2CD5, SSBP3, XPO4, IFT81, NDEL1, TRAF4, PHF8, RBP1, AKAP9, PRDX1, BANF1, ACTBL2, CRELD1, COPS8, DDX1, APOH, NEK9, VDAC2, LEMD2, UFM1, ZCCHC8, ACAP3, VPS18, GNL3L, PLS3, LMAN2, SPRR2G, MTPN, NDN, EDIL3, LDHA, LIN28A, CPNE3, RBM27, POLB, DCAF13, ASCC1, ARFGAP3, DMAP1, DCHS1, SYT13, RAB5C, RAB1A, GGA2, PAFAH1B2, UBXN6, SMARCA5, DTNA, HSPH1, MYO9A, COL26A1, DYRK2, LTA4H, MAP4, ZFTRAF1, CSDE1, TM7SF2, CTU1, CELF4, MAPK3, ARHGAP32, PCBP4, ARFGEF2, CXADR, RAB3C, TTK, ARMH3, USP21, DGKA, ATP6V0A1, CRABP2, MRAS, BAG2, TMED4, PRKG1, UBE2E1, BAX, MAX, FAM107B, RSBN1L, UNC119B, PSMD9, HNRNPUL2, MEX3A, CAMK2A, CIT, UBAP1, ATP6V1A, ALDH9A1, ZZEF1, PNP, PHLDB1, CKB, SHMT1, PSMD12, RAB5B, FSAF1, MYO16, SMARCD3, UBA1, KRT71, EIF4A3, FIBP, ALDH3A2, COL6A2, RAB6B, TRIR, DNPEP, PRKAA2, SEC11A, WDFY3, VPS36, GMIP, ATG7, NUP98, RTRAF, CARS1, PHACTR3, HM13, MVD, SCAI, NYAP1, PEAK1, CARMIL3, MCM8, TTC27, IGBP1, DNM3, SHANK3, ACO2, RNF146, PIP4K2C, GGA3, TAOK3, UGGT1, ZNF346, NT5C2, DCLK2, ARF6, SH2B1, ERH, HNRNPH3, UBQLN2, SUGP1, NHLRC2, IRF2BPL, OPA1, NLN, SRGAP3, CUTA, NRIP1, GNAQ, ARRB2, NSMCE3, TOM1L1, CAPZA1, CCDC120, RAB9B, AMOT, BTBD17, PIAS1, MDH2, MLH1, SSR1, ATP5MG, SKIC2, QRICH1, CTSC, QNG1, GRB2, CC2D1A, MBOAT7, ANKFY1, TMCC1, JUP, CD81, ASMTL, GRB10, DYRK1A, EIF3B, NCKAP1, RABGEF1, SCYL2, LRRC40, RABEP1, AFAP1, MVK, TSPYL1, ESYT2, NCCRP1, SSB, GNG2, ANXA1, HSPA12A, COPS7B, SGPL1, INPP1, PEBP1, KRT1, THOC1, JUND, POGZ, ATG101, ACACA, MYEF2, GAPVD1, DNMT3A, AKTIP, TXNDC5, SQLE, GPI, TADA2B, MAB21L1, NCOA3, ATG3, SLFN5, GNL2, SRRM2, ONECUT3, DSP, YWHAZ, RIMKLA, PPP3CB, GNA12, HMGCS1, MARF1, RPRD1B, MAP3K5, CYRIA, RAB3IP, GDAP1L1, ENAH, IDH1, PRR36, DDAH1, RIOK3, ASCC2, SUGP2, EYA3, RABGGTA, MAP2K6, DTX3, MAPRE1, PCYOX1L, ARHGAP22, APOD, RNH1, PLPPR3, ACTR3, ARF5, HMMR, ALKBH2, SYNGR1, KLF3, HADHA, EPS15L1, CAMLG, FBRS, PTDSS1, CLASP2, GPS1, BNIP1, MED10, KRT6C, TRAP1, CEP41, GAP43, RNMT, NRP1, NACC1, ARHGEF26, LGALS3, EPHB2, LDAH, SEC24B, EIF4A2, NDUFS3, VDAC1, NEDD4L, BBS9, ETFB, CCT6A, CMTR1, EIF3A, ANKRD50, DHX38, TBC1D9B, RB1CC1, DDX3Y, GNG4, PDCD2, RNF220, PRPSAP2, RAPGEF6, EIF4H, ZNF148, FAM222B, PLCH2, MYCBP, ADAM11, TMEM163, AFG2A, S100A16, KIF1B, AP2A2, ZNF580, FEN1, ATP6V1B2, CHGA, CALR, OTUD4, GMPR2, ELAVL2, ATP8A1, HNRNPA2B1, PELI2, ANKRD17, GSN, ARPC1A, DDHD2, EXOC5, CKAP5, LIN28B, EDF1, MBP, TBC1D22B, LCMT2, SPATA2L, MDH1, MAGED4, AIP, ARL6IP5, PLOD3, SYT1, NUMA1, DACH1, RARS1, LDHB, TTN, ALKBH4, SLC25A5, TOMM70, METTL13, SRGAP2, ACBD3, LRRC28, PRKAR2B, TUBB, SNTB2, BOD1L1, CEP97, EMSY, BAIAP2, RPRD2, NGFR, ATG2B, AGAP2, KNTC1, SRP68, DPYSL2, PRR14L, ASAP1, INPP5F, BCAP31, ARHGDIA, RTCB, RBM33, ARPC5, ANKMY2, POLR2I, ZYG11B, CBLB, CYTH3, NLK, SORT1, GEMIN4, SACS, FERMT2, GAN, CMAS, NUDT3, FNTA, GTF2H3, L1CAM, OSBPL9, SVIL, ELOC, ZC3H7A, R3HDM1, SBF1, SEMA4F, MYO5A, RAB14, ARHGAP44, CHTF8, MKRN2, CXXC1, SFRP2, VPS41, MEAF6, GTF2I, PMS2, IFT27, C5orf24, PGRMC1, PIK3C3, CHMP7, VARS1, SRGAP1, RASA1, SERPINE2, THADA, EML1, UQCRC2, CNOT9, KLF12, AGAP1, ETNK2, ATP5MF, PHACTR4, ARFGEF3, FBLN1, APPL1, DENND2A, PFDN1, MARK1, UBE2L3, MB21D2, IQSEC1, IFT22, CLASP1, TRAPPC14, SAFB2, WASHC4, SPINDOC, GFUS, ARL8B, TAB1, RIMS3, SMURF2, GTPBP2, CPEB4, SHOC2, TPI1, SREK1, HNRNPA1, TXNL1, SEMA3C, COX6C, CLU, AFF4, MTCL3, AP2A1, SYNGR3, KAT8, GCC1, ZCCHC17, COX5B, SEC23A, DENND4B, CDK9, SFN, BTF3, SMAP1, VAT1, SLIT2, TFCP2, MEIS1, PSME2, GARRE1, DMXL2, PCMT1, OLFM3, NCALD, PPM1E, OSBPL6, MAPKAP1, HAS2, DMTN, PTPN13, JAKMIP1, OLFM1, LRRC57, WIPF2, NF1, DIMT1, DNAJC3, NCLN, GCLM, RMC1, ITGA7, ARMC9, HNRNPU, CSNK1D, RPS23, ZC2HC1A, IVL, BRSK1, RTCA, B4GAT1, KCTD12, SBF2, CAMSAP1, FIZ1, POLD3, ONECUT2, AMPD3, DPYSL3, HGH1, UBQLN1, YWHAH, CCT7, CCDC91, VPS25, GPM6A, MARK4, OC90, CNBP, UBE2O, SARNP, IGFBPL1, SMAD5, GPX3, CEP170, UTP14A, OLA1, SRSF9, PDCD6IP, KLHL29, HSPA9, PI4KA, DR1, RPS25, EPN2, LCP1, PRPF39, SYT7, ANXA4, SLC7A5, CNKSR2, PPP3CA, NF2, HSD17B10, PATL1, FABP5, TXLNG, RB1, NAXD, CCT5, PLEKHA5, COPS7A, ATP6V0D2, ADGRG1, DCAF5, NAB2, NOP2, SF3A3, SPOCK1, CLUH, NUP205, LANCL2, CIAPIN1, NRXN2, GORASP2, AMPD2, KLHDC8B, SLC25A4, KLC2, HMGA1, POGK, TRAPPC9, C8orf33, RASSF2, FAM32A, SH3BP2, GIGYF1, PPP1CB, HOOK3, CHAT, USP32, RAPGEF4, RIMS2, TUBB2A, SCAMP3, ZNRD2, TP53I11, TRAPPC4, ANAPC4, UBA2, HSPB1, GDPD1, NAP1L4, NAE1, FOCAD, BBLN, HSDL1, RELCH, SCRIB, DNAJC13, COPS2, GPX4, SEC61B, DMWD, DNM1, MED9, C1orf198, CAPNS1, ELP5, CNDP2, CCDC124, MAP4K3, CCAR1, IFT74, KLHDC9, PIKFYVE, PPFIA2, FANCI, ATP6V0D1, APC, GOLGA2, ALDOC, SNX2, GTF2H1, A2M, FNTB, HNRNPL, PHB1, PHF21A, TAOK2, MON1B, SFPQ, ADGRB1, TCEANC2, SDCBP, EBF3, DHX40, SCAF4, GAS2L3, TKFC, FAM120A, MPP1, RPL11, EML4, TLN1, GOLM1, TMEFF1, PACS2, WDCP, VPS39, LYPLA1, VCAN, SNAP91, TIMELESS, EHD4, PSAT1, HSPA4, TTLL1, SHC1, UBR3, ANP32B, CAMKK2, SRP54, PRKAB1, SH2D5, PMM1, SIK3, RAB3A, SEZ6L2, UBTF, TES, NFYC, PAFAH1B1, TPPP3, PSMC2, C9orf72, CDH2, COXFA4, FSD1, VPS29, DSC3, HAGH, SP4, AHCYL1, TOP2A, APC2, SNAP25, RAB33A, TPT1, PSMC4, GALK1, ATP6V1C1, NUP35, CPNE7, RRP1B, CELF3, ADD1, RABEP2, CTTN, MOB4, RAB3GAP2, NEDD8, SND1, COPS4, HPS6, AP1M1, GSTO1, TIGD3, NAV3, TRAPPC12, NDRG1, PPFIA3, RPS13, SDAD1, HUWE1, CAMK2G, PLEKHA6, IQSEC3, TARBP2, FLCN, ENGASE, LAMB1, ARPC2, RTL6, SCML2, ZNF362, PELO, FGD4, RHEB, DLGAP3, ERCC2, P4HB, NOL7, PITHD1, SH3PXD2A, ROGDI, BLMH, SCRN1, CIAO1, CSTA, FLOT2, PAK4, DDX17, COX16, EVPL, SORD, AP2S1, TRIM2, LCMT1, RASAL2, ZNF768, TUBB4A, CNOT6L, CHML, SYN1, CSTPP1, CENPQ, HNRNPD, NGLY1, TRIP11, CENATAC, PRKACB, CFL2, SHANK1, TNPO3, POLR2H, AP3M2, CRACD, SLC12A9, RP9, POP1, NEUROG2, ATE1, ROBO2, CLCN4, LARP1, MARK3, TNPO2, ADD3, POLR2M, RNF31, PSPH, POU2F2, CNP, AGAP3, PSMB4, SYN2, SAMD14, ITCH, MZT2B, PLPPR1, TLX3, AUTS2, EIF5B, TRIM3, C12orf57, PPP6C, VAPA, RNGTT, CALML3, USP39, PRKCB, SPOCK3, UFL1, STXBP1, USP15, LIMD2, ELAVL3, GDI1, MEX3B, ZNF22, DDX5, CTSA, FHOD3, PIP4K2B, TSC22D1, STRIP1, STRN3, ZNF219, EIF5, MED25, JCHAIN, F5, PITPNB, ETHE1, CFAP410, DESI1, EXOC1, TTC1, GRSF1, ALB, DLD, PPIL1, ZNF609, CTNNA2, EXOSC7, RUFY3, PRKCQ, MAP6, ATL1, OLFM2, INTS7, CNOT8, PRKCD, UBR1, ENC1, DIP2B, TRIM27, GPRASP2, IDH2, YEATS2, PRMT3, SAFB, DGCR6L, RADIL, GTPBP1, CEP170B, HPRT1, DHX29, LSM14A, USP11, ACBD6, P2RY12, SHMT2, TUBAL3, SPTAN1, INF2, TRIM21, PSMB5, WDR59, ITPK1, DDX41, CHCHD1, WDR11, ACOX1, SELENBP1, KLK7, MTCL2, PRSS12, SAR1A, DDX27, SERPINC1, CMPK1, CFAP20, WNK3, USP5, GRIA3, CYB5R3, PLCB4, ASAP2, HSP90AA1, YY2, KIF4A, ADAM19, PRAF2, RBM12, SANBR, TAB2, RPL36A, ATAT1, KRT80, ACP3, NUDT2, CTSV, CRYZL1, LENG1, IQSEC2, DDX6, PRPF6, SCAMP4, COPZ1, SKP1, DACT3, PPP2R1A, DAPK1, CAPZB, TFRC, TPM4, GSK3A, DNM1L, SIPA1L2, WDR6, PTPRS, KLHL42, S100A7, NAV1, GRK2, IRF2BP2, GLRX3, PSMD10, ABL2, RPLP2, LPIN1, WIPF1, ISOC1, GYG2, AP4S1, PEF1, S100A8, IVNS1ABP, NUMBL, CCAR2, XPNPEP3, CPEB3, SLC25A3, RPN1, NIPSNAP1, CAMK2B, ERI2, ARCN1, KATNAL1, NAMPT, RPA1, RIPK1, CASK, TPRG1L, KRT6B, APLP1, AHCYL2, HK1, PPP1R13B, RPS27, FTO, PSME4, NOP56, SMG7, ACSL4, INPP5B, CEPT1, TMCO1, PGM2, CAMK2D, ZNF512, BBS2, GIGYF2, CSNK2B, COL4A6, PHF6, DOCK4, POLR1D, EHD3, ERP29, STX16, ALYREF, RABGGTB, SH3GLB2, CREBRF, CORO2B, NME1, LMNB2, CNOT4, SMARCA2, MAP2K7, CHLSN, COL6A1, SERPINB9, ACSL3, KIF1A, CS, LIN7B, TRAF3, PRUNE1, ANKRD46, ASRGL1, CHMP6, SCARB2, SEMA3D, NUTF2, WDR45, DDHD1, NBAS, CUL1, CTNNBL1, DNAJC6, EPRS1, KBTBD11, LYZ, KPLCE, TRIM4, KATNBL1, CNTNAP1, KRT4, HAL, SMC5, ERLEC1, HDAC6, TMX4, OSBPL8, ERCC6, WASF1, TOR3A, RAB2A, RICTOR, VPS26B, ARHGAP26, ZNF318, FAM169A, GCC2, ARG1, AGO2, REEP2, PPIP5K2, SH3GL2, MYLK, DPM1, AGFG2, PRKAR2A, SERPINB5, OTUB1, HRNR, TRIM46, WAC, BLTP3B, ATP1A1, HEXB, REEP1, PPIG, AMPH, ACADM, SMAD2, WHR1, EPM2AIP1, ZFYVE26, CCT4, STX5, RPL21, DOP1B, CDSN, EIF4E2, TMED2, KBTBD6, GLOD4, SAC3D1, CYP51A1, HMOX1, SSH2, VMA21, FANCA, TAGLN2, VPS54, KRT31, IP6K1, BRK1, AKAP6, ERC2, CSNK1E, SETD1B, ARHGAP39, AK1, NID1, KALRN, SKIC8, CASP9, PPFIBP1, SYP, CBR1, NSMCE4A, HMOX2, APRT, FBXO41, SRSF2, EGFLAM, AASDHPPT, PPP3CC, WDR47, CDC27, NTHL1, HLTF, LRRC47, ARHGEF12, MLEC, EMC2, SLC27A5, COMT, DNAJB1, LAMTOR1, RPL23, SNRNP40, AKAP10, RAB5A, RAB7A, CMIP, OSBPL10, CCDC174, OPHN1, CHAMP1, APMAP, MAP2K4, AMBP, GBF1, IFT172, AP3S1, FGG, GALNT16, DOCK11, ACOT7, FAM120B, FLG, COMMD3, UBE3B, LARP4B, DPPA4, PRDX6, STK38, SMCR8, REXO1, PLEKHJ1, COX4I1, RERE, FGD1, ARHGAP23, PLCXD2, ZNF519, ARPC5L, FYN, RABGAP1, CASKIN1, MORF4L2, ARID1B, AKAP8L, ARRB1, IMPA1, NR2C2, LMO3, IRGQ, SAE1, PIP4P1, MORC2, SNX30, EVL, NHERF1, RSBN1, SNX29, CLPTM1, PAPSS1, IGLL5, EMC4, PITPNM2, FIP1L1, CHD3, USP48, SPAG9, RAB4B, SUFU, XPO7, AKR1B1, DYM, CST6, SLC2A13, DMXL1, STMN2, FLOT1, ARHGEF10L, ABCE1, SNF8, TRRAP, FBLL1, HABP4, CAMSAP2, KIFAP3, CDC42, CDK14, RAB10, ELMO2, ATP5PO, DOCK3, AVEN, WBP2, CRBN, LANCL1, AMER2, AFDN, ARHGEF9, TRAPPC1, NSFL1C, PPP3R1, CYB5B, FBXO30, GTF3C5, RPS27L, MIF, TRIM24, KRT23, CAPZA2, COMMD2, NRAS, TANC2, RITA1, SURF4, VPS26A, CCP110, RPS3, SERPINB12, TTBK1, SUPT16H, PDLIM2, LRRC49, DSTN, DYNC2H1, ALDOA, KATNB1, HSP90AB1, SPAST, POLDIP3, SCUBE1, ITGB1, CRYAB, RPP30, OXCT1, CKMT1A, NCOA2, PCDHGC4, ATP6V1G2, RAB18, FLII, NDUFS1, DENR, ABI1, SYNRG, OARD1, DNER, KPNB1, YWHAG, VPS50, EEFSEC, HNRNPLL, RAC1, SSR4, YBX3, ORC4, TCP1, VPS4B, TUBA4A, ATP5PD, BIN1, CDR2L, TOR1AIP1, SNX18, INPP5K, TRIO, GDI2, TM9SF1, CTNND1, VPS52, RPL36, PPP6R2, TBL1XR1, SRCIN1, THRAP3, RAPGEF2, FAM50A, TSG101, NEURL1, TPGS1, PPP1R18, BORCS5, TMEM245, LAP3, RPS4Y1, CALML5, SRC, KIF5A, MLLT11, PLRG1, TARS1, KCTD3, ACTR8, KRT84, ACAT1, MSMO1, EHBP1L1, SMCHD1, ZNF207, PCDH1, PDE4D, PIK3C2B, VPS37D, KPNA7, ARMCX5, LNPEP, ARHGAP35, TBC1D19, RAD17, DLGAP4, FARP1, FLNB, RFC1, CHCHD3, KIF3A, IRAK1, SFSWAP, DGKI, POF1B, AP1B1, DGKZ, GOLM2, VPS33B, PABPN1, ATRX, GABRA2, TLE5, CYFIP1, ICA1L, DCX, COPE, TCF25, TWF2, S100A11, RAB39B, CRNKL1, CCDC88A, CSTF2, KRT6A, MAPK6, KRT19, SPRR2E, GPSM1, ASCC3, TBKBP1, FSCN1, CAB39, ADRM1, PANK4, TTLL12, CACNB3, PRPF40A, EHD1, DOC2A, ALG11, METRN, TRAPPC8, DCLK1, RUSC1, NECAP1, TPPP, SYNJ2BP, PGM2L1, MADD, TMEM132A, RPP21, MAP7D1, ZC4H2, CDKN2AIP, TMEM33, ELMOD2, ACSS2, AGPAT3, MOGS, GNAZ, FMR1, MAT2A, GTF3C3, TNKS, MTMR2, RELA, PAK5, TTC9, RAB11B, ABI2, PFDN5, STUB1, APTX, S100A9, RABGAP1L, SUPT20H, FSD1L, TANK, XRN1, PSMA5, ANK2, PIP, PPFIA1, FIG4, SMARCAL1, HOMER1, SUPT5H, TUT7, MORF4L1, PSMB3, CSNK2A2, VPS8, CBX5, SRSF6, ICA1, RHOC, EPC1, FILIP1, PKN1, DSC1, MAP4K4, ELP3, EP400, GRK5, MAPK10, AHNAK2, ZNF501, LUZP1, HDGFL3, PZP, OPTN, KIAA0930, SH3KBP1, RPL32, UTP25, DRG1, LRCH2, PTPN12, LMNB1, VIPAS39, RAB3B, UBE4B, HDAC5, SERPINA12, PPP4R4, ERGIC1, TRIM71, HACD3, ING3, CSNK2A1, KRT9, TTC24, EIF4G2, EPS15, NLRP2, FDPS, YIF1A, CDKL5, WDR37, GSK3B, ATP5F1A, GRHPR, SOWAHC, CCDC22, SPECC1, AMMECR1L, EIF6, RGS12, SGIP1, SNAP47, ZNHIT2, URB1, KHDRBS1, RPS16, MAGED1, SPTBN2, SMC4, SAMD1, SORBS1, DNAJB2, DSG1, TBL1X, DAB2IP, PPP6R3, PDIA4, IL37, GRIPAP1, AFTPH, TSC1, MPG, CORO1C, PAPOLG, USO1, KRT10, AP2B1, SP2, RANBP3, MAP1A, S100A14, STEEP1, TUBB4B, FOXK2, DEF8, SIN3A, ASPRV1, STK39, SERPINB8, VPS35, DYNLRB1, FAF2, EML2, MRPL16, PAIP1, F2, ASB6, LRBA, HADHB, TMEM263, RECQL, FLYWCH2, RAE1, SNX8, SFXN3, RANBP6, TOP2B, PGLS, PML, C9, R3HCC1, CAPG, TNRC6B, DIRAS2, ARHGEF2, PXDN, FASN, RIC8A, SEH1L, HDAC4, DYNLL1, MRPL12, EPPK1, YWHAE, PPIA, INTS9, ATP6V1G1, FYTTD1, CCNC, LATS1, PTPN9, NUMB, S100A13, MTM1, HPCAL4, DHRS1, SOX3, USP35, ELAVL4, SYN3, PKP1, KRT14, SV2A, GSDMA, ATP6AP2, ATP6AP1, KRT16, COG6, RNF227, STRN4, HNRNPH2, RPS21, VAV2, ZFYVE19, EPS8, MYO1E, MAD1L1, CCDC137, KRT17, SPTBN1, EIF3M, XRN2, CHTOP, DUSP3, CRY1, NCKAP5L, TLK2, TAOK1, VPS16, TCAF1, YWHAB, PSMC6, PREPL, NUDT16L1, AP1G1, SIPA1L3, NOVA2, TIGD1, MED6, CNOT7, EDC3, TMEM63B, SNRPF, NCOA5, SMC3, SF1, FOXJ3, RPL9, PWWP3A, PPIB, GLG1, HSBP1, SMC6, HBA1, PALD1, HACL2
Column: 40478_2025_2103_MOESM2_ESM.xlsx-S4_OPTN_IP-MS-S4_Protein_expression_matrix_of_OPTN_WT_vs_KO_iNs_for_IP-MS_log_transformed

Paper: PMC12406597
